Paper: PMC8752721
Source: Rummagene, which extracts columns of genes from supplementary tables. Genes are given as human symbols even where the study used another organism, and not in the table's order.

Column: 42003_2021_Article_2991.nxml--Silenced_gene_s
Caption: as one of the top key regulators. Here nine gene-silencing experiments from four independent datasets**1**  The transcription regulators identified by RegEnrich and VIPER in gene-silencing studies*STAT3FOXM1BCL6CEBPBSTAT3 & CEBPBCHAF1A
Genes (5): BCL6, CEBPB, CHAF1A, FOXM1, STAT3

Column: 42003_2021_2991_MOESM4_ESM.xlsx-Fig3_Top_Regulators-COEN_FET
Caption: GEO database according to the GEO accession ID listed in the Tables 1 and **2**  Supplementary Data 2
Genes (50): BACH2, BMAL2, BRCA1, CBX3, CEBPD, CNOT7, CREB5, CREG1, DAZAP2, DEK, DLX4, E2F1, E2F2, E2F7, E2F8, EGR2, ENO1, ETV6, GTF2F2, HABP4, HNRNPAB, HNRNPK, HSBP1, HTATIP2, IFI16, IRF2, KHDRBS1, KLF4, LMO4, MAF1, MAPK14, MBD2, MCM4, MEF2A, MITF, MLX, MNDA, MYBL2, NCOA1, NFYA, NMI, PAPOLA, PLAGL2, POU2F1, PTEN, PTTG1, RB1, RBM14, RFX3, SAP30

Column: 42003_2021_2991_MOESM4_ESM.xlsx-Fig3_Top_Regulators-COEN_SEA
Caption: GEO database according to the GEO accession ID listed in the Tables 1 and **2**  Supplementary Data 2
Genes (50): AEBP1, APBB1, BACH2, BMAL2, BRF1, CNOT7, COPS2, CREB5, CREG1, DAB2, DAZAP2, DEK, DLX4, E2F1, E2F2, E2F8, GTF2F2, HABP4, HIC1, HNRNPAB, IFI16, IRF2, JUND, KLF4, MAF1, MAPK14, MBD2, MCM4, MEF2A, MLX, MNDA, MYBL2, NCOA1, NFYA, NMI, NRBF2, PAPOLA, PLAGL2, POLR2A, POU2F1, PTTG1, RAD51, RB1, RBM14, RFX3, SAP30, SF1, TAF13, TCF7L2, VDR

Column: 42003_2021_2991_MOESM4_ESM.xlsx-Fig3_Top_Regulators-GRN_FET
Caption: GEO database according to the GEO accession ID listed in the Tables 1 and **2**  Supplementary Data 2
Genes (50): APBB1, BACH2, BMAL2, BRCA1, CBX3, CNOT7, CREB5, CREG1, DAZAP2, DEK, E2F1, E2F2, E2F8, EGR2, GTF2F2, HABP4, HIC1, HNRNPAB, IFI16, IRF2, KHDRBS1, KLF4, MAF1, MAPK14, MBD2, MCM4, MEF2A, MLX, MNDA, MYBL2, MYCBP, NCOA1, NFYA, NMI, PAPOLA, PLAGL2, POU2F1, PTEN, PTTG1, RAD51, RB1, RBM14, RFX3, SAP30, SEC14L2, SF1, TAF13, TFDP1, UBE2K, ZFP36L1

Column: 42003_2021_2991_MOESM4_ESM.xlsx-Fig3_Top_Regulators-GRN_SEA
Caption: GEO database according to the GEO accession ID listed in the Tables 1 and **2**  Supplementary Data 2
Genes (50): AEBP1, APBB1, BACH2, BRF1, CNOT7, COPS2, CREB5, CREG1, DAB2, DAZAP2, DEK, DLX4, E2F1, E2F2, E2F8, GTF2F2, HABP4, HIC1, HNRNPAB, IFI16, IRF2, JUND, KLF4, MAF1, MAPK14, MBD2, MCM4, MEF2A, MLX, MNDA, MYBL2, NCOA1, NFYA, NMI, NRBF2, PAPOLA, PLAGL2, POLR2A, POU2F1, PTTG1, RAD51, RB1, RBM14, RFX3, SAP30, SF1, TAF13, VDR, ZBTB12, ZFP36L1

Column: 42003_2021_2991_MOESM4_ESM.xlsx-Fig3_Top_Regulators-ARACNe_viper
Caption: GEO database according to the GEO accession ID listed in the Tables 1 and **2**  Supplementary Data 2
Genes (50): ASXL1, BMAL2, BMI1, BRCA1, BRD1, BRF1, CNOT7, CSDE1, DAZAP2, DDX5, DEK, DLX4, E2F1, E2F2, E2F3, ERCC6, GTF2F2, HIC1, HNRNPAB, HTT, IRF2, JUND, KAT6A, MAF1, MBD2, MXD4, NCOA5, NFX1, NFYA, PHF12, POU2F1, RARG, RB1, RNPS1, SEC14L2, SF1, SIRT3, SKI, SREBF2, SRSF5, TFDP1, THRA, TLE2, TLE5, UBE2K, YY2, ZFP36L1, ZFPM1, ZNF142, ZNF274

Column: 42003_2021_2991_MOESM4_ESM.xlsx-Fig3_Top_Regulators-COEN_outDegree
Caption: GEO database according to the GEO accession ID listed in the Tables 1 and **2**  Supplementary Data 2
Genes (50): AKAP17A, ANKZF1, APBB1, APEX1, ARID4A, ASH1L, ATM, ATRX, BACH1, BAZ1B, BCL3, BDP1, BPTF, BRD8, BRWD1, CBFA2T2, CBX5, CLOCK, CNOT3, CNOT4, CNTRL, COPS5, CREB1, CREBZF, CRTC1, CTCF, CTR9, CXXC1, DAXX, DNMT3A, EHMT2, EP400, ETS1, EZH1, FLI1, FOXK2, FUBP3, FXR2, GCFC2, GTF2H1, GTF2H2, HDAC7, HIF1A, HMG20A, IKBKB, ING4, KDM4C, MGA, MPHOSPH8, ORC2

Column: 42003_2021_2991_MOESM4_ESM.xlsx-Fig3_Top_Regulators-COEN_outCloseness
Caption: GEO database according to the GEO accession ID listed in the Tables 1 and **2**  Supplementary Data 2
Genes (50): AATF, ABT1, AEBP1, AEBP2, AFF1, AFF4, AHR, AIP, AKAP17A, ANKRA2, ANKS1A, ANKS3, ANKZF1, APBB1, APC, APEX1, ARHGAP35, ARID1A, ARID1B, ARID3A, ARID3B, ARID4A, ARID4B, ARID5A, ARNT, ASB6, ASB8, ASCC1, ASCC2, ASH1L, ASH2L, ASXL1, ATF1, ATF2, ATF3, ATF5, ATF6, ATF6B, ATF7IP, ATM, ATRX, BACH1, BACH2, BATF, BATF3, BAZ1A, BAZ1B, BBX, BCL11B, TLE5

Column: 42003_2021_2991_MOESM4_ESM.xlsx-Fig3_Top_Regulators-ARACNe_outDegree
Caption: GEO database according to the GEO accession ID listed in the Tables 1 and **2**  Supplementary Data 2
Genes (50): ANKZF1, APBB1, ATM, BACH1, BCL6, CBFA2T2, CREB1, CREB5, CREBZF, CREG1, DNMT3A, E2F2, ENO1, EP400, FLI1, GTF2I, HDAC2, HINFP, HTATIP2, IKBKB, ITGB2, KDM4C, MAPK1, MBD2, MGA, MLX, MNDA, MPHOSPH8, MXD1, NMI, ORC2, RB1, RFXAP, RXRA, SHPRH, SP1, SPI1, TAF4, TARDBP, TFCP2, TRIM27, TRIP11, XRCC5, ZDHHC7, ZKSCAN3, ZNF397, ZNF41, ZNF638, ZNF76, ZRANB2

Column: 42003_2021_2991_MOESM4_ESM.xlsx-Fig3_Top_Regulators-ARACNe_outCloseness
Caption: GEO database according to the GEO accession ID listed in the Tables 1 and **2**  Supplementary Data 2
Genes (50): ANKZF1, ATM, BACH1, BAZ1B, BRD8, CBFA2T2, CTCF, DAXX, DNMT3A, EP400, ETS1, FLI1, GATAD2B, GCFC2, GLI1, GLIS2, GTF2H1, HIF3A, HNRNPR, IGHMBP2, IKBKB, ING4, IRF6, KDM4C, LIN28A, MGA, MPHOSPH8, NR1I3, NR4A3, PDCD11, PYGO2, REXO4, RFXAP, SMARCA4, SMARCC2, SNAI1, SP1, SRSF8, SUGP1, TAF4, TFCP2, TOP2B, TRIP11, UBTF, ZKSCAN3, ZNF334, ZNF397, ZNF41, ZNF592, ZNF76

Column: 42003_2021_2991_MOESM4_ESM.xlsx-Fig3_GREG1-gene
Caption: GEO database according to the GEO accession ID listed in the Tables 1 and **2**  Supplementary Data 2
Genes (487): ADGRE2, ADGRL1, ATP5MK, BLTP3B, BPNT2, CDC50A, CENPU, CIAO2A, CREG1, CSNK1A1, CSNK2B, CTBP2, CTBS, CTSA, CTSB, CTSC, CTSO, CTSS, CTSZ, CWF19L2, CXCR5, CYB5R3, CYBB, CYCS, CYFIP1, CYP1B1, CYRIB, DAPP1, DAZAP2, DBI, DCP2, DECR1, DEK, DERA, DHRS3, DIAPH2, DNAJB11, DNAJC1, DNAJC3, DNHD1, DOCK1, DOK3, DPYSL2, DSE, DUSP6, E2F2, EIF4A1, EIF4A3, EIF4E, EIF4E3, EIF4G2, EIF4G3, EMC7, ENO1, ENY2, ERLIN1, ERO1A, ERP44, EVI2A, EVI2B, EVI5, F5, FAM20A, FAM8A1, FAR1, FBXL5, FBXO31, FCER1G, FCGR1A, FCGR2A, FCGR2C, FGD6, FGL2, FKBP1A, FMNL2, FNDC3B, FNDC9, FRMD3, FUCA2, GABARAP, GABARAPL2, GALC, GALNT1, GALNT4, GAPT, GASK1B, GBE1, GCA, GDI2, GGA2, GK, GLA, GLB1, GLRX, GM2A, GNAI3, GNB1, GNG10, GNG5, GNS, GOLPH3, GPN3, GPR152, GPX1, GRAP, GTF3C6, GUSB, GYG1, HABP4, HACD4, HAT1, HEBP1, HECTD4, HERC1, HIGD1A, HIP1R, HJURP, HK2, HK3, HMGB3, HMGCR, HMMR, HNRNPAB, HORMAD1, HPRT1, HPSE, HSD17B4, ICA1L, ICOSLG, IDH1, IDH2, IFI16, IFI30, IFNAR2, IGF2BP2, IGFBP7, IKBIP, IQGAP2, IRF2, ITFG1, ITGAX, ITPKB, JAK2, JPT1, KCNJ13, KCTD12, KDELR1, KDELR2, KDM1B, KGD4, KLF4, LAIR1, LAMP2, LAMTOR2, LAMTOR3, LAP3, LAPTM4A, LCP2, LIN7A, LMNB1, LPCAT2, LPGAT1, LSM12, LTA4H, LTBR, LY96, LYPLA1, LYZ, MAN1A1, MANBA, MAPK14, MARCO, MBD2, MBD5, MCM10, MCTP1, ME2, MEF2A, METTL9, MFSD1, MGAT2, MGST1, MICAL3, MICU1, MITF, MKI67, MLH1, MLKL, MLX, MNDA, MOB1A, MOB3A, MPC1, MPP1, MS4A4A, MT2A, MTHFD2, MTPN, MUC1, MYD88, MYL12A, MYOF, NAA50, NAIP, NANS, NCOA1, NDUFAF1, NDUFB1, NDUFV2, NETO2, NEU1, NIPSNAP2, NLN, NLRC4, NMI, NOP10, NPC2, NPTN, NRAS, NRBF2, NRDC, NRIP2, NRN1, NUS1, NUSAP1, NUTM2G, OAF, OAT, OAZ1, OS9, OSTC, OSTM1, P2RY8, PADI2, PAPSS1, PARP9, PATJ, PCGF5, PCNX2, PDIA3, PDIA6, PGAM1, PGD, PGM2, PHTF1, PIMREG, PKM, PLAC8, PLAGL2, PLBD1, PLXNC1, POMP, POU2F1, POU6F1, PPP2CA, PPP3R1, PPT1, PRCP, PRDX3, PRR11, PRRC2B, PRRG4, PSEN1, PSMA1, PSMA3, PSMA4, PSMA6, PSMB2, PSMB3, PSMB8, PSMC2, PSME2, PSME3, PTEN, PTGES3, PTP4A1, PTP4A2, PTPN12, PTPN2, PTTG1, PXK, QPCT, RAB10, RAB11A, RAB13, RAB7A, RAB8A, RAC1, RAD23B, RANBP9, RAP1B, RB1, RBBP8, RBM14, RBM47, RBP7, RCN1, REEP5, RFX3, RHOA, RHOQ, RIOK3, RIT1, RNASE2, RNF149, RNF43, RP2, RPN1, RPTOR, RRM2, RRM2B, RTN3, S100A11, S100A12, S100A6, S100A8, S1PR3, SAP30, SCARB2, SCD, SCP2, SCPEP1, SCYL2, SDC3, SDHD, SEC11A, SEC23B, SEC24D, SEC61G, SECTM1, SELENOT, SELL, SEMA4A, SEMA4C, SERINC5, SERPINA1, SERPING1, SF1, SH2D3A, SH3BGRL, SH3GLB1, SHTN1, SIDT1, SIGLEC11, SIPA1L1, SIRPD, SLC16A6, SLC22A15, SLC25A24, SLC35A5, SLC35B1, SLC39A1, SLC44A1, SLC66A3, SLC7A7, SLC8A1, SLC9A9, SLITRK4, SMG6, SMS, SMU1, SNAP23, SNAPIN, SNED1, SNTB1, SNX10, SOAT1, SORT1, SPATS2L, SPECC1, SPOCK2, SPOPL, SPTSSA, SQOR, SRPK1, SSR1, SSR3, STARD3NL, STARD7, STARD9, STK17B, STK3, STOM, STRAP, STS, STX11, SUMO2, SUPT4H1, SUSD1, TAF13, TAPBP, TCF7L2, TENM1, TFDP1, TICAM2, TIFA, TLR1, TLR8, TM6SF1, TM9SF1, TM9SF2, TMED2, TMED5, TMED7, TMEM131, TMEM144, TMEM167A, TMEM167B, TMEM170B, TMEM205, TMEM33, TMEM50A, TMEM59, TMEM9B, TMPO, TMT1A, TMX1, TNFAIP8, TNFRSF10B, TNFRSF13C, TNKS, TNNT1, TNRC6C, TOMM40L, TOP1, TOR1AIP1, TPM4, TPMT, TPP1, TPX2, TRIQK, TSSK4, TTN, TUBA1B, TUBA1C, TXN, TXNDC17, TXNL1, TXNRD1, TYMS, UBAP1, UBE2A, UBE2D1, UBE2D3, UBE2J1, UBE2L3, UBE2L6, UNC93B1, USP15, VAMP3, VAMP7, VCAN, VCP, VDAC1, VDAC2, VDR, VMP1, VNN2, WDFY1, WDR1, WDR26, WDR33, WDR41, WIPI1, WSB2, XRN2, YBX3, YWHAE, YWHAH, YWHAZ, ZBED2, ZBTB20, ZC3H6, ZDHHC12, ZDHHC20, ZDHHC3, ZFAND5, ZFAND6, ZFP36L1, ZFYVE9, ZNF14, ZNF292, ZNF395, ZNF483, ZNF782, ZNF804A, ZNF827

Column: 42003_2021_2991_MOESM4_ESM.xlsx-Fig3_DEK-gene
Caption: GEO database according to the GEO accession ID listed in the Tables 1 and **2**  Supplementary Data 2
Genes (493): ATP5MK, BLTP3B, BPNT2, CDC50A, CEP20, CIAO2A, CNOT9, CYRIB, DEK, DEPDC1, DEPDC1B, DERA, DHFR, DIAPH2, DIAPH3, DLGAP5, DNAJB11, DNAJC1, DNAJC3, DOLPP1, DPY19L1, DPYSL2, DTD2, DTL, E2F1, E2F2, E2F7, E2F8, ECHDC1, ECT2, EFCAB14, EGLN1, EIF2A, EIF2AK1, EIF2S1, EIF2S2, EIF4A1, EIF4E, EIF4E3, EMC6, EMC7, ENO1, ENY2, EOGT, EPB41L3, ERLIN1, ERO1A, ERP44, ESCO2, EVI2A, EVI2B, EVI5, EXO1, EXOC6, FABP5, FAM204A, FANCI, FANCL, FAR1, FBXL5, FBXO5, FCGR2A, FGL2, FKBP1A, FMNL2, FRMD3, FUCA2, GABARAP, GABARAPL2, GALNT1, GAPT, GASK1B, GBE1, GBP3, GCA, GDE1, GDI2, GGCT, GGH, GINS1, GINS2, GLB1, GLIPR2, GLRX, GMNN, GNAI3, GNB1, GNL2, GNPAT, GOLPH3, GORASP2, GPD2, GPN3, GPR107, GSK3B, GSR, GTF2E2, GTF2F2, GTF3C6, GTSE1, GUSB, GYG1, HACD4, HAT1, HCCS, HEBP1, HIGD1A, HJURP, HK3, HMGB1, HMGB3, HMMR, HNRNPA1, HNRNPAB, HPRT1, HPSE, HSD17B4, HTATIP2, ICOSLG, IDE, IDH1, IDH2, IDH3A, IER3IP1, IFI16, IFNAR2, IGFBP7, IKBIP, IPO5, IPO7, IQGAP2, IRF2, ITFG1, JAK2, JKAMP, JPT1, KCNE3, KDELR1, KDELR2, KDM1B, KGD4, KIF11, KIF14, KIF15, KIF18A, KIF20A, KIF23, KIF2C, KIF4A, KIF5B, KIFC1, LAMP2, LAMTOR2, LAPTM4A, LBR, LPCAT2, LPGAT1, LRRK2, LSM12, LSM3, LTA4H, LTBR, LYPLA1, MAD2L1, MAF1, MAGOH, MAN1A1, MANBA, MANEA, MBD2, MCM10, MCM4, MCMBP, MCU, MDM2, ME2, MEF2A, MEGF9, MELK, MFSD1, MGAT2, MICU1, MIER1, MKI67, MLH1, MLKL, MLX, MND1, MNDA, MOB1A, MPC1, MPLKIP, MRPL16, MRPL18, MRPL36, MRPS18C, MRPS22, MRPS9, MS4A14, MTCH2, MTHFD1, MTPN, MTRF1L, MYBL2, MYL12A, MYOF, NAIP, NASP, NCAPG, NCAPG2, NCAPH, NCEH1, NCKAP1L, NDUFAF1, NDUFB1, NDUFB9, NDUFS4, NIPSNAP2, NLRC4, NMI, NOP10, NPTN, NRDC, NT5C2, NUDT4B, NUF2, NUS1, NUSAP1, OAF, OAT, OIP5, ORC1, ORC6, OS9, OSBPL8, OSTC, OSTM1, OTUB1, P2RY13, PAICS, PAIP2, PAK1, PAPOLA, PAPSS1, PAQR4, PARP9, PBK, PCLAF, PCNA, PCNP, PDIA3, PDIA6, PFDN1, PGAM1, PGD, PGM2, PHF11, PHKB, PICALM, PIP4P2, PLAC8, PLBD1, PLK1, PLK4, PNPO, POC1B, POLQ, POMP, PPA1, PPA2, PPIL1, PPP2R3C, PPP3R1, PPT1, PRCP, PRDX1, PRDX3, PRELID3B, PRKAG1, PRKAR1A, PRPS2, PRR11, PRRG4, PSAT1, PSMA3, PSMA4, PSMA5, PSMA6, PSMB2, PSMB8, PSMC2, PSMD14, PSME2, PSME3, PTEN, PTGES3, PTP4A2, PTPN2, PTTG1, PXK, RAB10, RAB11A, RAB18, RAB31, RAB6A, RAB7A, RAB8A, RACGAP1, RAD21, RAD23B, RAD51, RAD51AP1, RANBP1, RANBP9, RAP2B, RB1, RBBP8, RCBTB2, REEP3, REEP5, RFC4, RFK, RHOA, RHOQ, RNASE2, RNF13, RNF135, RNPS1, RPN1, RRM1, RRM2, RRM2B, RTN3, RTN4, S100A6, SAP30, SARNP, SCARB2, SCD, SCP2, SCPEP1, SCYL2, SDC3, SDHD, SEC11A, SEC24D, SEC61G, SECTM1, SELENOT, SENP1, SEPHS2, SERBP1, SF3B6, SH3BGRL, SH3GLB1, SHCBP1, SKA1, SKA2, SKA3, SKAP2, SLBP, SLC22A15, SLC25A24, SLC25A46, SLC2A13, SLC31A1, SLC31A2, SLC35A5, SLC39A6, SLC39A7, SLC66A3, SLC71A2, SLC7A7, SLC8A1, SLC9A9, SNAP23, SNRPB2, SNRPC, SNTB1, SNX10, SNX27, SNX3, SNX4, SNX5, SOAT1, SORT1, SPECC1, SPOPL, SPTLC1, SPTLC2, SPTSSA, SQOR, SRP9, SRPK1, SSBP1, SSR1, SSR3, ST3GAL5, STARD3NL, STARD7, STAT6, STK17B, STK3, STMN1, STOM, STRIP2, STS, SUGT1, SUMO2, SUSD1, SYF2, TAB3, TALDO1, TATDN3, TAX1BP1, TEX261, TFDP1, TFEC, THOC7, TICRR, TIMMDC1, TIPE2, TK2, TM2D1, TM9SF2, TM9SF3, TMCO1, TMED2, TMED7, TMEM131, TMEM144, TMEM167A, TMEM167B, TMEM50A, TMEM59, TMEM69, TMEM9B, TMPO, TMT1A, TMX1, TNFSF13B, TOP2A, TOR1AIP2, TPMT, TPP1, TPRKB, TPX2, TRAM1, TRAPPC3, TRIP13, TRIQK, TTK, TUBA1B, TUBA1C, TUBG1, TXN, TXNDC17, TXNL1, TXNL4A, TXNRD1, TYMP, TYMS, UBE2A, UBE2C, UBE2K, UBE2L3, UBE2L6, UBE2T, UBE4A, UGP2, UTP11, UTP6, VAMP3, VAMP7, VBP1, VCAN, VDAC1, VDAC2, VMP1, VPS41, VPS54, VTA1, WASHC5, WDR41, WSB2, XRN2, YWHAE, YWHAH, YWHAZ, ZDHHC20, ZFP91, ZNF438, ZWINT

Column: 42003_2021_2991_MOESM4_ESM.xlsx-Fig3_E2F2-gene
Caption: GEO database according to the GEO accession ID listed in the Tables 1 and **2**  Supplementary Data 2
Genes (493): BLTP3B, BPNT2, CDC50A, CENPU, CIAO2A, CNOT9, CYRIB, E2F2, E2F7, E2F8, ECHDC1, ECT2, EFCAB14, EGLN1, EIF2S1, EIF2S2, EIF3I, EIF4A1, EIF4E3, EIF4G2, ELOC, EMC7, ENO1, ENY2, EPB41L3, ERH, ERLIN1, ERO1A, ERP44, ESCO2, EVI2A, EVI2B, EVI5, EXO1, EXOC6, F5, FABP5, FAM120A, FAM20A, FANCI, FANCL, FAR2, FBXL5, FBXO5, FCGR1A, FCGR2A, FGL2, FKBP1A, FUCA1, FUCA2, GABARAP, GABARAPL2, GALC, GALNT1, GAPDH, GASK1B, GBE1, GCA, GDE1, GDI2, GGCT, GGH, GINS1, GINS2, GK, GLB1, GLIPR2, GLRX, GM2A, GMNN, GNAI3, GNB1, GNG10, GNG5, GNS, GOLPH3, GORASP2, GPD2, GPN3, GSK3B, GSR, GTF3C6, GTSE1, GYG1, HAT1, HDLBP, HEBP1, HIGD1A, HJURP, HK2, HK3, HMGB1, HMGB3, HMMR, HNRNPAB, HORMAD1, HPRT1, HPSE, HSD17B4, HSP90B1, HTATIP2, ICOSLG, IDE, IDH1, IDH2, IER3IP1, IFI30, IFNAR2, IGSF6, IKBIP, IQGAP2, IRF2, ITFG1, JAK2, JCHAIN, JKAMP, JPT1, KCNE3, KDELR1, KDELR2, KDM1B, KGD4, KIF11, KIF13A, KIF14, KIF15, KIF18A, KIF20A, KIF23, KIF2C, KIF4A, KIF5B, KIFC1, LAMP2, LAMTOR2, LAPTM4A, LBR, LDHA, LMNB1, LPCAT2, LPGAT1, LRRK2, LSM12, LSM3, LTA4H, LTBR, LY96, LYPLA1, MAD2L1, MAN1A1, MAPK14, MBD2, MCM10, MCM4, MCMBP, MCTP1, MDM2, ME2, MEGF9, MELK, METTL9, MFSD1, MGAT2, MGST1, MICU1, MKI67, MLH1, MLX, MND1, MNDA, MOB1A, MPC1, MRPS18C, MTCH2, MTHFD1, MTHFD2, MTPN, MYBL2, MYL12A, MYOF, MZB1, NAA50, NAIP, NANS, NASP, NCAPG, NCAPG2, NCAPH, NCEH1, NCKAP1L, NCSTN, NDUFAF1, NDUFB9, NDUFV2, NETO2, NEU1, NFE2, NIPSNAP2, NLRC4, NMI, NOMO1, NOMO2, NOMO3, NOP10, NPC2, NPTN, NRDC, NT5C2, NT5DC2, NUCB1, NUF2, NUMB, NUS1, NUSAP1, OAF, OAT, OAZ1, OIP5, ORC1, ORC6, OS9, OSBPL8, OSCAR, OSTC, OSTM1, P2RY13, PAICS, PAK1, PAPSS1, PAQR4, PBK, PCLAF, PCMT1, PCNA, PCTP, PDIA3, PDIA4, PDIA6, PFDN1, PGAM1, PGD, PGM2, PHKB, PHTF1, PICALM, PIMREG, PKM, PLAC8, PLBD1, PLK1, PLK4, PLXNC1, PNPO, POLQ, POMP, PPIL1, PPP3R1, PPT1, PRCP, PRDX1, PRDX3, PRDX4, PRKAG1, PRKAR1A, PRPS2, PRR11, PRRG4, PSAT1, PSMA3, PSMA4, PSMA5, PSMA6, PSMB2, PSMB8, PSMC2, PSMD11, PSMD14, PSME2, PSME3, PTEN, PTGES3, PTP4A2, PTPN2, PTTG1, PYCR1, QPCT, RAB10, RAB11A, RAB13, RAB31, RAB32, RAB6A, RAB7A, RAB8A, RAC1, RACGAP1, RAD23B, RAD51, RAD51AP1, RANBP1, RANBP9, RB1, RBBP8, RBM47, RBP7, RCBTB2, REEP3, REEP5, RFX3, RHOA, RNASE2, RNF13, RNF135, RNF149, RP2, RPN1, RRM1, RRM2, RTN3, RTN4, S100A11, S100A12, S100A6, S100A8, S100A9, S1PR3, SAP30, SARNP, SCARB2, SCD, SCP2, SCPEP1, SDC3, SDHD, SEC11A, SEC11C, SEC23B, SEC24D, SEC61G, SECTM1, SEL1L, SELENOS, SELENOT, SELL, SEMA4A, SEPHS2, SERBP1, SERPINA1, SF3B6, SH3BGRL, SH3GLB1, SHCBP1, SHOC2, SHTN1, SIGLEC11, SIRPB1, SIRPD, SKA1, SKA2, SKA3, SKAP2, SLBP, SLC22A15, SLC25A24, SLC25A46, SLC31A1, SLC35A5, SLC35B1, SLC39A7, SLC44A1, SLC66A3, SLC71A2, SLC7A7, SLC8A1, SLC9A9, SLITRK4, SMC4, SNAP23, SNAPIN, SNRPB2, SNRPC, SNTB1, SNX10, SNX27, SNX3, SNX5, SORT1, SPAG5, SPC25, SPECC1, SPOPL, SPTLC2, SPTSSA, SQOR, SRP54, SRPK1, SSR1, SSR3, STARD3NL, STARD7, STK3, STMN1, STOM, STRIP2, STS, STT3A, STX11, SUMO2, SUSD1, TALDO1, TAX1BP1, TFDP1, THOC7, TICRR, TIFA, TIMMDC1, TK2, TLR8, TM2D1, TM9SF2, TMCO1, TMED2, TMED7, TMEM144, TMEM167A, TMEM33, TMEM50A, TMEM59, TMEM9B, TMPO, TMT1A, TMX1, TNFRSF17, TNFSF13B, TOP2A, TOR1AIP2, TPMT, TPP1, TPX2, TRAM1, TRAPPC3, TRIP13, TRIQK, TTK, TUBA1B, TUBA1C, TUBG1, TXN, TXNDC17, TXNDC5, TXNL1, TXNRD1, TYMP, TYMS, UBE2A, UBE2C, UBE2D3, UBE2J1, UBE2K, UBE2L3, UBE2L6, UBE2T, UGP2, USO1, UTP11, VAMP3, VAMP7, VBP1, VCAN, VCP, VDAC1, VDAC2, VMP1, VNN2, VPS41, WASHC5, WDR41, WIPI1, WSB2, XRN2, YIPF3, YWHAE, YWHAH, YWHAZ, ZBTB20, ZDHHC20, ZDHHC3, ZNF292, ZNF367, ZNF438, ZNF804A, ZNF827, ZWINT

Column: 42003_2021_2991_MOESM4_ESM.xlsx-Fig3_CNOT7-gene
Caption: GEO database according to the GEO accession ID listed in the Tables 1 and **2**  Supplementary Data 2
Genes (115): ABRAXAS2, ABTB1, ACAP2, ADA2, AHDC1, AKAP8L, ALKBH2, AMPD2, APOOL, B3GNT4, BBS9, BNIP2, C11orf71, C19orf12, C6orf136, CAPZA1, CCDC117, CCNG1, CD40LG, CDCA2, CDK2, CENPF, CIC, CLCN6, CLUH, CNOT11, CNOT7, CNST, CTSO, DARS1, DDI2, DHX38, DLX4, DPEP2, DPF2, EGLN2, EIF4E, FAM8A1, FAM91A1, FBXO11, FZR1, GOLT1B, GPR107, GPR160, GSTM1, HAT1, IFRD2, ISOC1, ITGAX, JUND, KIAA0319, KLF4, KLHDC7B, LSP1, LTB4R, LYPLA1, MAF1, MALL, MCUR1, MKI67, MOB3A, MOG, NDC1, NDUFB8, NSUN2, NUCB2, PACSIN2, PAPOLA, PARPBP, PDE12, PIGK, PPCS, PRR29, PSEN1, PXK, R3HDM4, RAB11B, RHOC, RNF138, SDF4, SECTM1, SENP1, SEPHS2, SLC25A44, SLC35B2, SLC39A1, SLC39A9, SLC66A2, SNRNP27, SPATA31G1, SPIRE2, SPRING1, TAB3, TAMALIN, TAOK1, TAPBP, TIPE2, TLK2, TMEM120B, TMEM131, TMEM192, TMT1A, TPRKB, TRAPPC3, TTYH2, TXNL1, TXNL4A, USF2, UTP23, WASF2, WDR26, YME1L1, YOD1, ZFP36L1, ZNF324

Column: 42003_2021_2991_MOESM4_ESM.xlsx-Fig3_ZFP36L1-gene
Caption: GEO database according to the GEO accession ID listed in the Tables 1 and **2**  Supplementary Data 2
Genes (49): A2M, ADA2, ATP5F1C, C18orf32, CBLB, CCDC186, CDK18, CHST12, CNOT11, CNOT7, DGCR6L, DPF2, ECT2, EMC6, EMC7, EPHA4, FBXL5, FKBP1A, GABARAPL2, GAPT, GPX7, GSG1, HEBP1, HPSE, JAK3, MOB3A, MRPL13, NAV2, NECTIN3, NOP10, PAQR4, PSMC2, RAB11B, RAB11FIP5, RAB7A, RGPD5, RUNX3, SECTM1, SHCBP1, SLC39A1, SV2A, THBD, TMEM131, TMEM164, TPP1, TUBA1B, ZFP36L1, ZNF79, ZZEF1

Column: 42003_2021_2991_MOESM4_ESM.xlsx-Fig3_ZFPM1-gene
Caption: GEO database according to the GEO accession ID listed in the Tables 1 and **2**  Supplementary Data 2
Genes (39): A2M, ADGRG6, ATP6V0A1, B2M, CDCA2, CDCA7, CIRBP, DCX, DNAJC22, DUSP11, EXOSC6, GOSR1, HMMR, HNRNPA1, KIF18A, KIFC1, LMX1B, LYPLA1, MAZ, MRPS18C, NOL4L, NUDT10, PBX4, PRELP, PSMA1, RUNX3, SDC3, SF1, SLC26A4, SMYD2, TBC1D12, TLE5, TMPRSS9, TRIM56, TTK, TUT4, ZBTB45, ZFPM1, ZNF777

Column: 42003_2021_2991_MOESM4_ESM.xlsx-Fig4_Freq_IFNI-Regulator
Caption: GEO database according to the GEO accession ID listed in the Tables 1 and **2**  Supplementary Data 2
Genes (210): AIP, APBB2, ARHGEF12, ARID4B, ARID5A, ARNT, ATF3, ATF5, BARX1, BAZ1A, BBX, BCL11B, BHLHE41, BLZF1, BMAL2, BMI1, BTAF1, BTG1, C1D, CBX3, CBX7, CDCA7L, CIITA, CLOCK, CNBP, CNOT7, CREM, CSDE1, CSRP2, CTNNBL1, DCP1A, DDB1, DEAF1, DMAP1, DRAP1, EBF1, EED, EEF1A1, EIF2AK2, ELF1, ELK4, EPAS1, ESPL1, ETV6, ETV7, FBXO7, FLI1, FMR1, FUBP3, FXR2, GATA3, GATA4, GATAD2A, GATAD2B, GLI3, GLIS1, GTF2B, GTF2E1, GTF2E2, GTF2F1, H1-0, H2BC11, H2BC21, H2BC5, HAX1, HDAC10, HDAC11, HDX, HERPUD1, HIRA, HIVEP2, HOXA13, HOXB13, HOXC13, HOXD8, IFI16, IKZF2, IRF1, IRF2, IRF6, IRF7, IRF9, JAZF1, JUP, KAT2B, KDM5A, KDM5D, KLF6, LMO2, LZTR1, MATR3, MAZ, MCM2, MCM5, MCM6, MECOM, MED30, MED4, MEF2A, MEF2C, MEF2D, MITF, MNDA, MTA1, MXI1, NAP1L4, NCOA2, NCOA3, NCOA5, NF1, NFAT5, NFE2L3, NFKBIA, NKX3-1, NMI, NPM1, NR2F6, NR3C1, NUPR1, ONECUT2, OSR1, PARP1, PAX5, PAX8, PBX1, PER1, PHF10, PHF21A, PIAS2, PKNOX1, PML, POLR2B, POLR2D, POLR2F, POLR2H, POU4F3, PRDM1, PRDM2, PRDM4, RARG, RBCK1, RBFOX2, RBMX, RFX5, RFX6, RNF141, RNF2, RREB1, RXRG, SLA2, SMAD6, SMARCA2, SMARCA5, SOX9, SP100, SP110, SREBF2, SRSF8, SSB, SSBP3, STAT1, STAT2, STAT3, STAT4, STAT5A, STAT5B, SUGP1, SUPT3H, TAF1C, TAF4, TAF9, TARDBP, TCEAL1, TCF20, TFCP2L1, TFDP1, TFDP2, TFEC, TGFB1I1, TNFAIP3, TOP2B, TRIM21, TRIM22, TRIM25, TRIM27, TRIM33, TRIM5, TSC22D1, UHRF1, USF1, VEZF1, WWTR1, YTHDC1, ZBTB24, ZFP36, ZFP91, ZFPM1, ZHX1, ZMYM2, ZNF107, ZNF232, ZNF337, ZNF350, ZNF384, ZNF397, ZNF557, ZNF589, ZNF74, ZNFX1, ZRANB2

Column: 42003_2021_2991_MOESM4_ESM.xlsx-Fig4_Freq_IFNII-Regulator
Caption: GEO database according to the GEO accession ID listed in the Tables 1 and **2**  Supplementary Data 2
Genes (185): ANKRD1, AR, ARID3A, ARID3B, ARID5A, ARNT2, ASCC2, ASCL2, ATF3, ATF5, BARD1, BATF, BATF3, BAZ1A, BBX, BCL3, BCL6, BHLHE41, BLZF1, BMAL2, BRCA1, BTAF1, CBX7, CDCA7L, CEBPB, CEBPD, CEBPE, CEBPZ, CENPK, CIITA, CITED2, CLASRP, CRABP2, CREM, CTDSPL, CTNNBL1, CUX2, DAB2, DNMT1, E2F1, E2F7, EHF, EHMT1, EIF2AK2, ELF4, ELK1, EPAS1, ETS2, ETV7, EWSR1, FBXO7, FHL2, FOS, FOXC1, FOXO1, FOXO3, FOXO4, GATAD2A, GLI3, HDAC4, HDAC9, HDX, HERPUD1, HESX1, HHEX, HIVEP2, HLTF, HLX, HMGN3, HNRNPAB, HOXB4, ID1, ID3, IFI16, ILF3, IRF1, IRF2, IRF7, IRF9, JARID2, JUND, KCNIP3, KDM5D, KLF15, KLF2, KLF4, KLF5, KNTC1, LMO2, LZTS1, MAF, MCM2, MCM3, MCM4, MCM5, MCM6, MCM7, MEF2D, MEIS1, MLLT3, MLXIPL, MRTFB, MTF1, MXD4, MYBL1, MYC, NCOA1, NFE2, NFIL3, NFIX, NFX1, NKRF, NMI, NR4A1, NR4A2, NUPR1, OLIG1, OLIG2, PARP1, PAX8, PBXIP1, PDLIM4, PHF10, PIAS1, PITX1, PML, POLR1C, PPARD, PPARG, RAD54B, RAI14, RBCK1, RELB, RERE, RFX5, RUNX3, SHOX2, SIN3B, SIRT2, SKIL, SLC2A4RG, SMAD1, SMAD7, SMARCA2, SMARCD3, SMURF2, SP100, SP110, SP140, SRF, SRSF2, SSBP2, SSBP4, STAT1, STAT2, STAT3, STAT6, TBX21, TCF19, TCF7L1, TCFL5, TFCP2L1, TFDP1, TIMELESS, TLE1, TNFAIP3, TOP2B, TRERF1, TRIM21, TRIM22, TRIM24, TRIM25, TRPS1, TSC22D1, TWIST2, UHRF1, USF1, ZBTB33, ZBTB5, ZHX3, ZNF267, ZNF274, ZNF589, ZNF652, ZNFX1
